Paper: PMC11624195 (part 2 of 4)
Gene lists read by software from the paper's tables and supplementary files (Rummagene). Names were converted to human gene symbols, whatever the organism studied; row order is not kept.

Column: 44319_2024_282_MOESM4_ESM.xlsx-DEGs_of_PDX-Differentially_expressed_genes_downregulated_by_knockdown_of_ZCCHC24_log2_FC_-0_4_padj_0_05
Genes (1761): FECH, TARBP1, CHSY1, CREB1, SPRED3, PPP2R5B, CCN4, ZDHHC11, TPP1, WDR45, SLC16A1, PACSIN2, AMOTL1, PXN, IRAK2, RMND5A, QSER1, TSPAN14, XRCC3, FBXO2, CXCL8, LGALS1, KLF12, CMBL, ETS1, EPS8L2, NECAP2, UCKL1, MFSD6, DCAKD, GDPD5, DIAPH1, GPRC5A, SP110, CRYBG2, COL1A1, PTK2B, STUB1, GALNT10, ZNF532, MALT1, SOX12, ITGB5, GGT5, ANXA1, SLC12A2, SLCO3A1, NHS, IGF2R, SEMA3B, SLC20A1, FKBP2, TPPP, ZNF462, CYP27B1, EFCAB14, S100A9, SNX18, NPC1, FADS2, MMP15, PGF, THBS3, BOK, CMPK1, MMP14, PIP4K2A, LAD1, CD55, ZNF362, CDK2AP1, RGS12, SEMA3C, KRT14, MARCHF9, FYTTD1, CASP7, STAT5B, RARA, DDB2, SLC6A6, P4HA2, POU2F2, EIF2AK2, SLC9A1, RNF24, STOML1, PLEC, SH3BP2, WSB2, S100A16, CCNJL, SP100, IQGAP1, PLCB3, KLF6, ENDOD1, SLC16A5, STN1, ELMO3, AOPEP, MCUR1, SREBF1, LASP1, SLC43A3, CTBS, KCNAB2, BICRAL, DUOX1, SYNC, SLC4A7, RAPGEF3, NOCT, KRT19, PLEKHG5, CAPS, EHBP1L1, BIRC2, ERLIN1, ACAP3, CA12, EIF4E2, ATP2A2, PLEKHG4, PPP2R2C, EGLN3, KBTBD6, SGSM2, UXS1, PHF19, YIF1B, LAMC2, PROM2, SUSD2, FBLIM1, LITAF, RBBP4, PFKFB4, ACADM, PCSK9, D2HGDH, PCOLCE2, MAFF, FTH1, ST6GALNAC4, SBDS, MAP3K9, NRP2, APOL1, LPGAT1, MACIR, SVIL, H3-3B, ZBTB42, TMOD3, SEMA3F, ADK, NHERF1, SLC29A1, DBI, TNFRSF11A, LYST, CCDC82, CAMSAP3, SAMD8, PAPLN, MAML2, FAT1, GSDMD, TGFA, MBNL2, DKK1, TC2N, NAV1, AHNAK, TCF3, TRIOBP, IER5, PARD6B, MMP2, ARHGAP1, DCBLD2, SLC25A45, ITGA2, TNS1, PLEKHH3, FAM193B, CAVIN1, LEPR, ARRDC1, DKK3, ARHGAP31, CIITA, MAP4K4, TNFRSF10D, ADPRHL1, FDPS, NPM3, ST3GAL2, NPIPB4, CARF, BCL2L1, SLCO2A1, PLS3, ZFP36, POMGNT1, ZCCHC24, SLC36A4, CDC42BPA, DBN1, ARHGEF4, MVD, SGPP2, CD47, PCYT2, JADE2, CAPN1, RIPK1, DNPEP, RBP4, CARHSP1, SNTB2, HR, C1QTNF6, CAV2, LMNA, CIMAP1B, S100A10, DHRS1, HTRA2, LPIN1, SEMA5A, LIFR, ZC3H12A, MT1E, PEX6, RFX5, DEPP1, TP53INP1, SNCG, PTGES, TTC9, AZIN1, TMEM39A, SCRN1, JUN, DMWD, NUFIP2, EPGN, PTK2, SERPINA1, STRIP2, TMBIM1, ARHGAP45, RETREG1, TRIM66, NEDD4, ENDOV, PLA2G15, MYO10, LRP10, ARRDC2, MBOAT2, DCUN1D1, DNHD1, TAB3, NECAB3, FRMD8, PPL, KIAA1549L, RPS6KA1, GABRE, GUK1, EFL1, GAS2L3, CMKLR1, STARD3, PDLIM2, AP3M1, DCP2, KLF10, SNAPC2, EDN1, PSMD7, NFAT5, PXDN, SLC75A1, PARP14, ADHFE1, AGO4, ANKRD27, ABCB6, SEMA7A, SSR1, CLDN7, LRATD2, TPBG, RAN, CD82, LMBRD2, ADAM8, PCSK6, KLHL2, SRPX2, RIMS3, CHRDL1, RNF19B, GRAMD4, CDK18, MXRA8, PODXL, CHD9, TNFSF14, CTSD, NPIPB12, DNM2, NQO1, MAP3K12, F2RL1, CHD3, DNAJB11, RAMP1, LRRC8E, IGSF8, CAPG, SLC46A3, TSPAN5, OLFML3, LPCAT4, SERPINB9, MINK1, CALHM2, FCHO2, ZFYVE21, MAP4K2, TOP2B, LSP1, CPA4, PKP2, HERPUD1, SURF4, ABTB2, GJB3, XDH, CDH13, MYL12B, CLU, SPAG4, CYP27A1, MT1X, NCEH1, PIP4K2C, MOB3C, PLAT, ACOT11, STK10, GNB5, SFRP1, POLR2I, PDLIM7, DLGAP4, PLS1, PPP1R2, NLRC5, MYO18A, TMC6, SLC25A37, ANXA3, SDC3, PKM, SPINT2, SH3BP4, CCT7, AKAP17A, ZBTB14, PGM1, PRXL2C, DSC2, SNX33, HSP90B1, ZCCHC14, IL1A, CD9, SIRPA, NPDC1, PBDC1, TNFRSF12A, TBCD, S100A14, TESK1, MMP19, CARD10, CUTC, ANXA2, FUBP3, PTP4A2, BEST1, C1QTNF1, PTPRA, COL16A1, SNAPIN, CDKN1A, PRSS53, TMEM44, CNTNAP1, TCEA2, NUS1, PDLIM4, TBC1D14, CDH11, JPH2, MAPK11, HILPDA, COL4A1, HOMER3, SORL1, MSANTD3, SLC2A1, FOXN2, SEC14L1, LRP1B, ADARB1, PORCN, B4GALT1, PLOD2, MPG, IGSF9, TIMP3, PIK3C2B, KTN1, PSD4, UACA, PCTP, ATL3, PLEK2, BMF, CAB39L, EI24, TMEM50B, SHOC1, EDIL3, S100A3, CDC42EP4, KCNN4, SYNGAP1, CCDC80, ROR1, F3, SYTL1, KRT7, CBX5, SUN1, PKP1, DIP2A, ABCA7, HINT3, NREP, KDM7A, TNFAIP3, ARL4C, TIMP4, PDIA6, AFF1, BROX, PRMT2, PITPNB, RIN2, NECTIN4, HES1, SYNE3, CTNNB1, UQCC2, AJUBA, SH3BP1, MED13, SORBS3, SLC26A2, SAMD4A, FHOD1, TRAF5, MYOF, KCNK6, GFUS, ACVR2B, DIXDC1, SMAD3, ANXA11, IL13RA1, CHMP7, CGN, GPAT3, RHBDF2, PNKD, MAN2A1, FHL2, TRAF2, SPSB1, TRERF1, B3GLCT, ERCC1, NDRG1, SIRT7, ADAMTS4, AHNAK2, PAQR5, PITPNC1, PHLDA1, SACK1A, CYBRD1, SPCS3, TCP11L2, SDC1, DIP2C, PRR5L, DEDD2, WWC3, KRT5, DHRS12, BPHL, OPN3, PI4K2A, ADAM12, ENO2, AP3S2, FSTL1, PACSIN3, GARRE1, ANP32B, PKP3, STK3, NOTCH1, ASAP2, ALPP, DMPK, PNRC2, RPS6KC1, MTM1, LOXL1, ITGA5, KCTD15, ORMDL2, CREBL2, PTTG1IP, KRT17, TNS4, CELSR1, GRB7, LIPG, GPSM2, TINF2, JAK1, CDCP1, GFPT2, AFAP1, TMEM43, DAB2, SYNPO, RIPK4, SLC22A5, TOMM70, MYO1E, TINAGL1, PAK6, PTPRE, CDKN1C, CSPG4, SAMD9L, LGALSL, PAQR6, PHLDA3, IFT172, SP6, PLIN4, ATP2B4, VIPR1, DUSP22, PSME1, TGFBI, ACTN4, CDCA4, TMEM134, MYO5C, ABCA1, GMIP, GALNT15, FXYD5, CYRIB, XYLT1, APLN, SPRR1B, EMP1, OSMR, PTGIR, HDAC11, BIRC3, CYB5R4, TENT5C, CHST11, DOCK5, SH2D5, DPY19L1, MTDH, NKIRAS2, TOB1, ACADVL, ECH1, TARBP2, MEF2D, PFKP, PKN1, DYSF, MYC, BAIAP2, MAP2K1, INTS6, NOTCH2, PDCD6IP, TMEM120A, UNC13D, XPC, DVL1, MUC5B, AMOTL2, SULF2, RHPN1, FLNB, MOB1A, CST3, PAQR4, SLC9A7, LRP11, TBCB, CENPT, S100A13, GNA15, CCN2, VKORC1, HDDC2, HAUS2, GET1, LTBP2, TRIM47, TSPAN15, PLPP2, TACC2, PAK2, WNT5B, CTBP2, CDC42EP2, CALU, ESRRA, RASSF4, CSF3, TMEM181, ELF3, DLG1, AK1, LAMA3, ADAM17, TMEM63B, CDON, MCUB, SPACA6, DNAJC4, GTF2A1, ANTXR1, TSKU, PIK3R1, B3GNT3, ANXA4, KLHDC7B, SH3BGRL3, IFNE, ARIH1, SIX5, GPC1, ACER3, SH3PXD2B, RHPN2, TNFRSF10A, AKAP13, EPB41L2, TNIP2, AMT, KIF3C, IL7R, LRRC8A, ABTB1, TNRC6B, BGN, KIRREL1, KIAA1549, MAPK3, NFKBIA, OLFML2A, RAB4B, LPAR3, IVNS1ABP, CDH1, RIMKLB, SMURF2, STAG2, POLM, ITGB6, MAMDC4, LAMB2, FHIP2B, IER2, MAPKAP1, ARL10, TCFL5, TRIM2, BZW1, PHYKPL, MAFG, RBMS2, PDLIM1, PANX1, C3, ADCY7, UBE3A, GNA12, INHBA, PLPBP, SHROOM3, SLC27A1, B4GALT2, UNC5B, CSRNP1, ADAR, CORO2A, AGPAT2, SLC38A2, SDF2L1, DAPK1, SACS, LIF, NSMCE1, RAPGEFL1, MEGF6, ID1, ENAH, IL1B, CD276, MTR, NR1D2, NAB2, DUSP5, JMJD7-PLA2G4B, ATP13A2, MBD6, MEFV, TXNL4A, TMBIM4, ZFP36L1, ICAM1, DUSP1, SCEL, EEF2K, POGLUT3, ANO9, RGS10, ADAMTS1, SPTLC1, SMAD7, CAMK2N1, MATN2, SH3TC1, RAB31, SMG9, VDR, ARHGAP29, TRIM41, SERTAD4, IFNAR2, EFHD2, HTRA1, NUP58, PCK2, CLMN, ZFHX3, PLEKHN1, UPK1B, MRC2, GNAI2, PLCD3, DPYSL2, PTX3, ALDH2, MYO5A, SNED1, SLC12A4, ANKH, SLC20A2, GALNT7, SERINC5, NOTCH3, CDA, MAPK8, GALNT6, EDEM1, KIFC3, BNIP3L, FRMD6, JUP, ABCG1, BLVRB, LGALS3, IDI1, CUL4A, MYO1C, DNAJB6, QPCT, PTAFR, SEMA4F, PTPRF, PARP9, CYP4F11, CLN8, GSKIP, S100A8, PLOD1, TNFAIP2, KCTD14, TTL, RFX3, DGKD, PRX, SPIN4, LRP8, VMP1, FAM149B1, TRIM29, PRNP, NANOS1, MICALL2, USB1, RHOBTB2, RAP2B, RBFA, ISOC2, ELF4, IL1R2, FERMT1, CRELD1, SFXN3, MAPKAPK3, DNAJC16, SPEG, IFFO2, PLK3, MGLL, TRIM46, ENC1, TPCN1, PRELID3B, ADA, ABR, EPHB2, ITPK1, PLAUR, SLC30A1, RAP1GAP2, CEP20, AP3S1, GSTP1, MICAL2, HYOU1, METTL23, ARHGAP27, AHCYL1, IQSEC1, ATP9A, CHST1, PLEKHM3, ELOVL1, KRT16, ZSWIM6, ATP8B2, CXCL1, PYGO2, UBR1, SLC2A10, KRCC1, P2RY2, DUSP7, ZBTB7B, OCLN, ALDH1A3, B4GALT4, PSME2, CLIP1, LOXL2, KLHL21, AGAP3, HIVEP3, MAP3K6, TM4SF19, FKBP9, DNAJB2, COL6A2, TST, DENND2A, RAB6A, SYNGR2, DHTKD1, CDC42BPG, ABCA2, CCDC9B, UBTD2, SHARPIN, ITGB4, SYT8, LPAR2, CLDN4, GPX4, DGKH, CAPN2, ASB1, ADGRF1, ZMIZ1, TANGO2, TGFBR1, CAMKK1, CDS1, COL7A1, RBPJ, VANGL1, AGFG2, CYB561, WDFY2, AKT1, SAA2, DGKA, SLFN5, RIPOR1, SLC35F2, TMEM80, CRIP2, ACOT7, PIM1, NEMP1, ALDH3A1, SLC39A14, H1-0, MKNK1, ANKRD33B, PPFIA4, ZNRF1, FAM20C, BAK1, SLC39A13, MTURN, ELK4, FZD4, B4GALT5, LY6K, ACAP2, LOX, R3HDM1, LZTS3, OSBP2, RECQL, SQOR, CCDC9, RIGI, IQSEC2, SLC7A1, ETV4, AKIRIN1, TRPC1, PIEZO1, SLC35B3, HRH1, ANK1, IFT25, A4GALT, VASP, METRN, DNAH1, GTF3A, SNX15, SNN, KIAA1217, COMMD6, TMEM184A, SH3KBP1, NIPAL4, PLXND1, DLG4, ITGAV, GNA13, TOB2, B3GNT5, OCIAD2, RSF1, CMTM4, ASAP3, NPR2, RIN1, SRGAP2B, DSE, CTNNBIP1, NEMP2, FMNL3, ASS1, CYP26B1, SMAD2, TSPO, ITGB1, SH3PXD2A, MFSD1, BHLHE40, TRAM2, AFAP1L2, EFNB1, CPNE2, SLC16A2, PAX8, SRGAP3, GNAQ, TMEM40, MARCKSL1, PPARD, CORO1A, BCAM, TAGLN2, MINDY2, RABGGTA, TPRG1, MAT2A, DPY19L3, OGDH, ERAP1, CALM2, ABHD17C, ASAH1, TACSTD2, STS, ASPSCR1, ZBTB20, IDS, TNC, LIPA, SMTN, CREBRF, RBCK1, CDH3, PI3, AMPD3, ADIRF, HK1, RASSF1, MYADM, NTAN1, WDR13, PCIF1, MTHFR, MRPL52, CDK5R1, ARHGEF16, TSPAN9, DALRD3, FNDC4, RCOR1, IQGAP3, DUSP6, SERPINB8, CRIM1, HAS3, SEC24D, NFATC4, PTK7, EPS15, H2BC11, SEMA4B, ADAMTSL4, NEDD4L, CD14, UGCG, PRKCH, SMARCA1, SYNJ2, ZFP36L2, ACKR3, KRT6B, LRRC58, PITPNM3, TRIM44, CIAO2B, ZNF185, KRT8, CBARP, OSBPL5, YWHAZ, SGMS2, GALNT1, RELL1, ESYT2, IL17RC, MTCL1, DZIP1L, SH3D19, UBTF, TMEM164, EHD4, LAPTM5, TMEM33, FUT8, FEZ1, NNAT, KAT2B, TLN2, FNBP1L, RAC3, MLKL, PSMA6, ITPRIP, IFIT2, PLSCR3, EDNRA, FAM110C, FOS, CPAMD8, CLIP2, ERGIC1, SDC4, GJB5, NPEPPS, EMP3, IL17RD, RRAD, KCNC4, SLC7A5, TMEM123, EGFR, NMNAT2, NUP93, FRMD4A, TM9SF2, PDZK1IP1, ANGPTL4, TMEM154, HEXD, ATOSB, EPHX1, PYCR2, FAM177A1, KRT18, TSC22D1, GPR161, TMEM63C, VASN, F11R, TUBGCP2, FMNL1, IRF2BP2, TGIF1, ANKRD22, SAA1, NR1D1, ZNF22, CDCA7L, RCAN3, NFE2L1, APBB2, MGAT5, SPAG7, SLC37A2, RNF213, ARK2C, CFLAR, DAPP1, NAV2, AGPAT4, SOX13, ATP8B3, SCNN1A, KCMF1, HBEGF, SQSTM1, SRD5A1, PPP4R1, PJA1, SAT1, KANK2, FHL1, SLCO4A1, CREG1, L3HYPDH, COQ8B, ZC3H6, ACSL4, GNPAT, LNPEP, AFAP1L1, IRF7, CTSZ, TXNDC12, LDAF1, EPB41L4B, DTX2, SAMD14, CIB1, METRNL, NAGLU, VSTM2L, LTBP4, ESYT1, GADD45B, VPS26C, LRRC8C, EPHA2, IQCN, DRAP1, GALNT18, DNAJB5, KCNMA1, PTGFRN, GALNS, FGFR3, ARHGEF1, TUBA1A, APPL2, HMGA1, PLCH2, ZBTB46, SLC35D2, TP53I11, SLC9A8, H1-10, DDAH1, TLE5, MAPK6, SMIM19, ITGB2, CKAP2L, CBL, PRDX5, FOSL1, PADI2, KIF7, SLC9A5, OBSCN, SUSD1, MTMR11, SLC10A3, SLC3A2, PHLDB1, DSG2, TMEM132A, PHLDB2, COQ10B, MAMDC2, KAZN, RNF215, PRSS8, AHDC1, THSD4, PCED1A, BDKRB2, FHOD3, CERS5, ETHE1, MGAT4A, ZC3H15, USP35, CDYL, UBL4A, HK2, PIK3R3, TMEM87B, GCKR, KLHL5, CDK2AP2, CLCF1, PPP1R18, ADSS1, CTNNAL1, COL6A1, SH3BP5, HES2, ANXA6, MARCHF2, ANO8, SMYD3, NUMBL, HMGA2, TMEM25, STXBP1, REEP4, PLD2, LRP1, LTBP3, USP12, WNK4, HPCAL1, JAG2, CENPX, REC8, BACE2, PURA, SLC35A3, ZC3H12C, GPR108, THBD, CCN1, FGD1, PLEKHG3, EPS8, SOCS5, IRF1, ARL5B, SUN2, PYGB, STX2, ARHGDIB, SLC7A6OS, SYT12, RGS19, LY6E, IMPACT, MAP1B, RAB3D, SARAF, MXD4, FAM107B, FGFBP1, ITGA3, CD99, SLC25A39, TAP1, CD44, ADGRE2, TRPT1, TLCD2, GAS2L1, RHOD, ST3GAL4, CDS2, DYNC2I1, GNG12, KDELR3, E2F5, EVA1C, POLA2, GLUL, PKNOX1, MBP, ENTPD2, SLC47A2, MMP1, EPN2, HSD3B7, PINK1, ARHGEF40, RABIF, CCNG2, ARSJ, MT1B, IGSF3, MTMR1, KRT15, ECM1, GALE, PDIA4, GAS6, MANF, TRIM37, CYSTM1, CTSB, VANGL2, DNASE1L1, G0S2, FBXW8, CCND1, TICAM1, MAPKBP1, SPRY4, MTRR, WARS2, LYPD3, ATG16L2, LGALS3BP, RUSF1, LTF, FLNC, TTLL12, ZBTB34, PDCD4, EML2, OAF, PLEKHA6, MARCHF6, UBASH3B, DLG5, STAMBPL1, ITCH, RAB27B, MSLN, LMLN, TBC1D10A, DDX60L, MED14, ASAP1, PPARA, IER3, AXL, CHST3, LIMD2, FBXL8, EFNA1, LDLRAP1, SDR16C5, INPP5K, FHL3, NHERF2, NT5E, TRADD, CELSR2, ABCA3, SH2D3A, CYGB, TMSB10, QSOX2, LMAN1, IMPA2, PRXL2A, FSTL3, CYP27C1, MEIS3, ARL6IP5, SLC22A23, ABCC2, DGAT2, PITX1, SERPINB1, CLIP4, SACK1F, RNF152, MZF1, PGM3, ABLIM3, RASSF7, PARP12, WNT7B, SP3, PPP2R3B, SERPINE1, MT2A, TMCC3, MCAM, WDR27, SEC14L2, PDGFB, BMP1, CLCA2, IGIP, ARHGEF2, PLXNA3, BMP2K, COL4A2, ZMIZ2, DTX3L, DDIT4, SELENOS, MST1R, PEA15, SLC67A1, TRAF4, DNAJC6, TRPM4, AGPAT5, CEMIP2, IKBKB, CUEDC1, CCL20, VEZF1, MFAP3, RAB3B, NT5DC3, FOXK2, MAGED2, AP2A2, LRIG1, ST14, NRG1, MCL1, FUT2, ABCC3, CARD19, INSIG2, LAPTM4A, OPTN, TMED10, TSC22D3, UBXN6, BIRC6, CCNYL1, CASP14, PFKFB2, TNFRSF10B, TMCO6, PC, NRBP2, PHPT1, ADAM9, HEG1, RCN2, PFN2, UBALD1, PARP10, STARD4, DENND3, SBF2, RARG, ZBED2, H4C8, SERPINE2, CDR2, RPS6KA4, CCL2, BAIAP2L1, TAB2, MAP2K3, NT5C, PHF1, NFIB, PDK2, TMEM219, HSPG2, TNS2, KRT6C, TGM1, FTSJ1, INAVA, CPT1A, ATXN1, S100A2, GADD45A, APBB3, URI1, SH3TC2, USP43, CAVIN3, THOC3, LMBR1L, ALS2CL, ESPN, BRAF, SDCBP2, CUL9, BBS2, S100A6, UBE2E2, MLPH, DOCK6, HYAL2, EPHB4, LDLR, PRODH, ST6GALNAC2, CAV1, SLC9D1, ADRB2, ACSL5, DOCK9, SLC25A24, EPB41L1, ZFYVE28, SPSB3, PPP3CA, VARS2, INSIG1, AAK1, NBL1, CHTF8, LZTS2, CAB39, DGKE, RELT, PLEKHO1, LAMB3, BRD10, RALGPS2, CACNB1, ARVCF, IL27RA, ZC3HAV1L, SLC16A3, TENT5B, RFX7, PLAU, SMARCD1, KIAA0930, IL6, CSRP1, GLIS2, SOCS3, MISP, PIK3CD, UNKL, PLXNA2, CLK4, THRA, BID, ANO10, MYO5B, NT5C2, C2CD2, NMRK1, DSP, ARPC1B, ISCU, SEC24C, ALOX15B, RAC2, TIAM1, PLP2, BCL10, CMTM7, ROBO4, CDYL2, OTUD3, UBE2V2, DNAJC10, ATP1B1, TTC7A, SORT1, ADSS2, NOL4L, YWHAB, ARHGAP26, HERC3, UNC93B1, TSPAN17, AMMECR1, VPS9D1, STAC2, WNT9A, SLC27A3, TXN, SHISA2, ALDH3B1, TPM1, LAMA5, MTSS1, GSN, TMC7, UAP1L1, SCD5, DGKQ, STK17A, NAPRT, TSPAN1, CXXC5, ARAP1, PRXL2B, NINJ1, PMAIP1, MLEC, ADAM15, MMRN2, ADAM19, RGS3, VAV2, CHI3L1, GPR153, STING1, STXBP2, EFHC1, TJP2, SERINC2, ITGA6, HSPA5, FAM114A1, ACTG1, MOB3A, NBEAL2, CCBE1, KLK5, MVP, B4GALT6, PTPN12, NFKBIE, ARRB1, CNDP2, SLC38A1, CD59, EVA1A, SLC44A2, KIAA1671, MFNG, RRAS, SCARB1, EVC, KRTCAP2, DDX59, IL32, DDX60, AGO3, SLC17A5, SAMD1, KIFC2, CRELD2, BTBD7, RFX2, LLGL2, MCFD2, MFSD2A, MAPK7, ACE, FAT2, GRB10, OGFR, CREB3L1, CERK, SLX9, GNB1, PTHLH, TCIRG1, FXYD3, MNT, PCDH1, ADGRA3, NIPAL2, CLTCL1, ARHGEF10L, METTL26, EFEMP2, SNX25, CLIC4, ANKRD46, CD151, INPP5A, GNB1L, UBE2F, TNXB, NOL3, OSTF1, PFN1, EIF4EBP1, LARGE2, AGTPBP1, ZFYVE27, ACVR1, COL18A1, TRIP10, TIMP2, ITPR3, SPINT1, CEBPG, DLG3, TFAP2A, IFNGR2, PTEN, ETNK2, SH3GLB1, PURB, NOP9, PDGFA

Column: 44319_2024_282_MOESM4_ESM.xlsx-DEGs_of_PDX-Differentially_expressed_genes_upregulated_by_knockdown_of_ZCCHC24_log2_FC_0_4_padj_0_05
Genes (1435): PPP1R8, FAU, IKZF2, TCTN2, RBAK, SLC60A2, EHF, RSL24D1, NSA2, ATP6V1F, WDR70, PDGFC, SURF6, NFATC3, RRP1, TSNAX, RTL6, RPL19, REXO4, LTV1, KNOP1, DDX39A, CDK12, CDKAL1, TRAPPC11, UBE2I, PREB, NUDCD2, MRPS2, GREB1L, RPL13A, INTU, PPP1R12C, RPS6, SLC7A2, CLCN5, RBM22, ATG2B, EML4, SLC38A7, ZNF561, MRPL16, STAG1, TFDP2, TCEAL8, HOMER1, SMCR8, ETS2, DHX30, DHX38, ZDHHC5, FOXC1, SLC5A6, LRRC47, NAA60, CRY2, FEN1, ZCRB1, FLVCR1, PSPC1, DDRGK1, IGFBP3, NPTN, PHF8, RPS17, ACBD5, BUD31, PNLDC1, EZH1, DTWD1, PRMT5, AARS1, DIS3L, CCNT1, CTPS2, ARMC1, TMF1, TIMM8B, IGHMBP2, SCML1, POLR3E, PCM1, NADK, MGA, EIF3L, VPS25, CEP78, NOP14, PRMT3, MRPL27, PRKAR1B, RRS1, ABT1, KLC2, SLC19A1, TSPAN13, TMEM179B, TSLIG3B, TMPPE, MFF, MTIF2, LZTFL1, ATG4D, FAM168A, MFN2, TFAP2C, RRP8, CFDP1, MAP3K10, VMA21, GPCPD1, RBSN, NDUFV1, SIGMAR1, MYSM1, ZNF219, AP1M1, UBN2, ADAT2, SRM, MRPS14, EIF3M, PAXIP1, HYCC2, NSDHL, PTPA, LURAP1L, GID8, RSL1D1, THOC1, MMADHC, RDH10, NVL, CHAF1A, AIMP1, AGL, PSME3, BCAT2, GSTK1, PCBP4, BCCIP, FBXO30, LIMS1, RIOK1, SLC25A15, DPH2, SMUG1, SLC9B2, NDUFA9, COX7B, IMPDH2, ALDH16A1, UMPS, PALB2, ABCC9, CSK, POLDIP2, TIPARP, STRN4, DAP, NF2, STK35, GOSR1, RNF139, MED16, EVL, PSMC4, EVI5L, BMI1, GTF2F1, ZNF581, MTREX, ZDHHC8, ARCN1, DICER1, COMMD3, DDX49, URB2, PRPS2, COPG2, PRKAR2A, DCAF16, ZNF787, MRPL21, RAE1, BSG, BTF3, CCNJ, WDR35, SGTA, CEP350, DSTYK, FAM234A, PITRM1, SOAT1, PNO1, VCAN, BIVM, ANKRD54, ATAD2B, TLR4, POLR2L, ZBTB11, PTGFR, PTOV1, DNAJC2, CHMP2B, RUNX2, METTL14, WDR19, NOL8, SDR39U1, GFM1, IDH1, NDUFA6, DNAJC24, ZNF263, KRT10, PUS7L, SIDT2, CC2D2A, ALG5, FH, AQR, CASP1, TRPS1, STEAP2, CARM1, PLXDC2, STX17, NCAPD3, ABCC5, THUMPD1, INTS8, OTUD1, ZNF302, OFD1, PNPLA6, ZNF791, MRGPRX3, RNF44, THUMPD2, NOB1, LLPH, CCT8, OCRL, FTO, ALCAM, FAM53C, ARID3A, MTHFD1L, GLE1, XRCC5, ARHGAP17, PRPF19, LRIF1, NRCAM, CILK1, RPL34, HTR7, ODC1, POLR1A, ZNF25, DTD2, ATPAF1, SHCBP1, ZNF700, PRUNE1, NBN, ZNF45, CLCN6, SLC19A2, SAE1, EIF3F, DDX56, SLC38A6, RPL28, SSNA1, POR, VAV3, CLPP, ABCB7, POGLUT2, ACO1, ZNF746, KLHL18, MRPL32, SMARCA4, CCDC117, TRMT5, NAV3, RELCH, GTF3C1, GPAM, ATP6V1B2, CNNM2, HNRNPH2, IFNGR1, FASTKD2, NOAZFP, SF3B5, COA4, KDM2B, PHC1, CEP57, EIF1AD, TIMM44, SUGP1, AP3B1, CHORDC1, SLC39A8, NAE1, YDJC, EIF3B, TMEM161A, CPSF1, UBAP1, MNAT1, ARL4A, SAP130, NOL11, LSG1, ZMYM5, GARS1, PAF1, PRMT7, ZNF768, ABL1, FOXO1, RSBN1, HS1BP3, KIAA1143, UTP23, NDUFA10, RLIM, MOCS2, MARVELD2, MARCHF5, CELSR3, MCTP1, GJB6, AGO2, COIL, VPS26B, SRPRA, ZNF672, RALGAPA1, POP4, RRP12, MDN1, MRPL28, UROD, POLR3B, ZWINT, ZBTB44, CACTIN, GUF1, TAF2, PSMD5, MIA2, TRIB2, EXOSC3, GNPDA1, GLI3, ZC3H18, XPO7, KRR1, CLASP2, TFCP2, POLR2F, PLAGL2, AURKA, ZNF217, TMTC1, DNAAF2, RRM2, KDM6B, WRNIP1, CIAPIN1, MCCC1, EMC10, RABGGTB, MTF2, ZFYVE9, DEPDC1, DCK, CSTA, SUCLG1, LETMD1, NOP58, NFIL3, PPIF, ZNF841, DNPH1, NETO2, DUS1L, MTUS1, ESPL1, MAOA, C1D, NAA15, DDX51, MRPL4, NID2, PDZD2, CCNB1, ETFA, YWHAH, CDC40, CTSA, FLG, HMGN4, AGBL5, TDRD3, CS, FZD1, CALD1, CHEK1, STK40, HMCES, RPS6KA3, CDIPT, SEPHS2, TCF7L2, ATP5PD, RGPD8, BAG2, RPF2, ELP4, NFIC, RRP15, ESF1, ECHDC2, METTL16, NKAPD1, ASF1A, FBXO42, ATP6V1G1, TMEM131L, KDM4C, GNL3L, TRMT112, DDHD1, HSPD1, PDCD11, PLSCR1, BRD8, ZNF195, GALC, RPLP0, NDUFV3, VPS13B, MAP3K4, NEK4, NPRL3, TAB1, MFHAS1, B3GALT6, CCNA2, C1R, TRAPPC2, VCF1, FAM199X, ESCO1, VRK1, SAR1B, TOMM5, TERF2IP, DUSP16, TMEM70, GTF2A2, SMAP1, KREMEN1, CPD, AMBRA1, OXA1L, MOSPD2, RMND1, PHIP, CWF19L1, RPL38, MFGE8, PHF21A, FKRP, PIAS4, DCBLD1, MELK, ZNF444, PHB1, SLC35A4, GNPDA2, COA7, EEF2, POT1, BCLAF1, DYNC2LI1, GSR, WDR1, TSC22D4, NEMF, SF3A1, TIMM22, THAP12, PTGR2, MRPL50, ZNF343, MIER3, CTDSP2, FKBP14, LIN54, JMJD6, BRCA1, VIM, ORC4, NAP1L1, LRPPRC, KIF18A, SLC25A44, ZNF268, GNL2, LSM8, HIC2, GINS1, CTCF, GCH1, SERPINB3, TPR, KCNB1, MAGT1, NNMT, QARS1, HADH, FBXO22, RO60, NUSAP1, PEX3, PRPF4, COQ9, BRIX1, SRRM1, MRPL15, NELFA, BLTP3A, SOX4, THAP4, GNA11, LRWD1, ATP5IF1, PHF14, RPL18, PLA2G12A, PGAP2, STRADB, MUL1, CLCN7, HSPE1, CSNK1G2, COX15, TOP3A, DCAF7, DNTTIP2, LPCAT3, LRP12, SEC23IP, EIF1B, CCNG1, WASHC2C, KAT14, TAF9B, SLC25A38, SLIRP, CPPED1, DLAT, REST, MTG2, TBC1D12, ZNF506, POLB, DIS3L2, EYA3, RRP9, ZHX1, AVL9, RERE, RBM19, CFH, UBXN11, UTP3, ZFYVE16, COX7C, TYW5, AGTRAP, SORD, TRA2A, FUBP1, TMEM183A, ERH, SDCCAG8, REV3L, EIF3E, UQCRB, PDK1, CEP295, RPS19BP1, MOSMO, ANP32E, TMEM115, ZNF282, PGM2, NOLC1, CENPF, BRAP, MAP2, AHCTF1, DPCD, GUSB, PMM2, CCDC25, HMMR, CKAP4, PAM, CCDC174, PMS2, TGS1, MAZ, DEDD, RNF7, TBC1D20, HECTD4, ZNF317, PIGM, NUDT4, CDCA5, PARP8, B3GALNT2, DNAL1, PSMB2, INTS7, GORASP1, CLASP1, NCOA2, KAT6A, MED22, FAM13A, NGDN, AHR, QTRT2, CLPB, MRPS35, HAX1, LDOC1, AP1B1, RPS11, NOP16, MEGF9, DHX36, ANGEL1, DHX33, THOP1, HELLS, PYM1, RPGRIP1L, CTSC, NUP98, MRPS12, NSMF, BUD23, MCM3, METTL9, SUGT1, MIMS2, INCENP, MIEF1, POLR1C, CBX6, RHBDD3, ZFAND3, TSTD2, GTF3C6, ZFP90, CYP20A1, NUP155, ISG20L2, MTA1, PRPF3, ZNF749, MRPS15, TRIP11, DDX10, TRMT2A, BAP1, IFT122, ENOSF1, TNRC6A, INO80D, TRIR, PPIG, ATP6V1A, MRPS26, NLE1, LANCL1, CDK7, BSCL2, GATAD1, PARVB, KIF20B, TRUB2, SNAPC4, TLNRD1, ASNSD1, MRPL13, ZNF440, ADNP2, ZNF558, ACTL6A, ZNF772, RHOG, ARL5A, SIPA1L2, LAMP1, ZFP62, DYNC2H1, CHD8, HMGB3, SLX4IP, PRICKLE1, KCTD12, ZNF875, DUSP3, AZI2, CSNK2A1, RDH11, MLLT1, PIP5K1C, DHX57, DIAPH3, FARSA, MRPS30, GTF3C3, SCO1, MTCH2, CENPB, TMEM254, ABCF2, POLL, WDR36, NUAK1, COPS4, ZYX, GPATCH4, PEX19, ARL14EP, NUP214, CP, TBCK, CYB5R3, PDAP1, ESD, GBP3, WASHC2A, ATG2A, CASP4, NOL10, MARK1, YARS1, GPATCH8, TIMM13, STOML2, CCNH, DNASE2, SYDE1, DROSHA, BTF3L4, PUM3, RIOK2, SEC16A, BLOC1S2, OXCT1, TMEM45A, ZCCHC8, TYW3, UQCRQ, POLR2D, MAP3K5, TOP1MT, IPMK, CC2D1A, PPIL2, UQCR10, TNIK, TRIM14, KHSRP, REXO1, GIGYF1, SMCHD1, NAMPT, PMPCA, RPS5, EMB, GLRX5, UNC119B, RIC1, TOR1B, TRMT1, ODR4, EIF2S3, MRPS22, SMPD4, WDR3, MRPL10, ALMS1, ALG8, COL12A1, CASP8, ATP5PB, PHACTR2, RNF41, IFT88, KAT2A, LEMD3, SMARCB1, NDUFA5, ERCC5, ZNF37A, LMNB1, EIF3H, ASB13, ZNF226, MYBBP1A, RPS4X, ENOX2, USP1, PPP6C, SETBP1, ABHD10, ZNF431, SAMSN1, CSPP1, TBC1D13, INTS5, SNX12, HDAC8, TTC5, ZNF12, POLR1B, IGBP1, AASDH, SAP18, SNX4, SNRPD1, ALS2, CSTF2T, RAMAC, RTN4, DHX29, MTRF1L, LDAH, PAK4, SLC25A6, COMMD4, VWA8, SPCS1, RANBP10, MED6, HARS2, RPL14, CARD6, RPLP1, FN1, ZNF518A, CCP110, CNTRL, MSANTD4, MKKS, GTF2H2, POGLUT1, RPS6KB2, LRIG3, MYNN, RPS12, MORN2, ZDHHC6, CEBPZ, SUPT20H, LPCAT1, INIP, CYP1B1, TMEM161B, ERRFI1, RGMB, ZNF544, UFC1, TUSC2, GTF3C5, IRS2, DDX27, UBXN4, THRB, CD81, NAT10, CREBBP, CRYBG1, ABHD14B, CEP104, TMEM69, MRPL3, MRPL47, ZNF304, HPS5, GFOD2, GPHRA, CHERP, PRPF18, ERCC6L2, WBP1L, PA2G4, MRPS18C, CDK4, RNF141, LEO1, ZW10, RBBP6, MIA3, RPS3, CCNB1IP1, JPT1, PCCB, DMXL2, MIS18BP1, MRPL39, ENY2, EIF3G, HSD17B4, NR2F6, BMS1, RPS20, MAML1, BTAF1, FTSJ3, ELOA, CLSTN1, PHF20L1, RPL18A, ACVR1B, ATOSA, SMIM12, MAPK14, PDLIM5, DDX18, IRX3, AMIGO2, PDE12, MIPEP, TOM1, TRMT10C, CLN6, PTGES2, DOT1L, PEX2, SYNJ1, ITGB8, UPF2, ADPGK, MPLKIP, SSR2, FBXW9, DNAJC8, DDX24, RHOBTB3, TAF1D, BPNT1, DNAJC1, WBP11, ALG1, ATP11C, RNF6, PCCA, TADA2B, DAPK3, LONP1, MPHOSPH10, ZNF473, ANKRD9, RAD54L2, DDX23, DZIP1, L3MBTL2, HNRNPA1, EPN1, SMARCC2, CLCN3, CCDC14, PRPF31, ADGRL2, TMPO, RPL22L1, TTC38, FAM222B, POMT1, LSM14B, DDX55, PREPL, VPS37C, ZNF770, ENTPD7, LATS2, PPIL4, CWC27, BRD4, AKAP11, ETNK1, RPL4, SNX27, PPRC1, SNAP47, TMEM126B, ZNF121, PAWR, PDK3, SF3A3, UTP14A, MBD4, ACADSB, ZNF512B, ACSL1, LTA4H, TXLNG, EIF2B5, MAP3K13, KLHL11, GBE1, SMG8, TSR1, ARID4A, TMED8, ODF2, SLC39A3, ERCC2, BASP1, ATP6V0E1, GBF1, DRG1, CEP120, ZNF274, GDAP1, SEC22C, CYB5B, PTP4A1, ATAD2, PRP4K, SEPTIN9, ZNF614, SLC30A9, MAN2B1, MFSD8, GOPC, OSBPL1A, PMS1, PLD1, NAPA, CASP8AP2, MAN1A1, ZNF33A, TENT5A, FOXK1, ASB7, PLEKHH1, SIRT6, DRG2, TMUB1, TTF2, CEP97, ZNF189, SLC25A11, TBL3, DDHD2, RNF4, SPNS1, CCDC97, UQCRFS1, TMEM67, RPP30, PRDX2, FGF11, IFITM1, TAF11, TICRR, SNRPB, SETD1A, ZRANB1, PRCC, CCT3, AHCY, DPAGT1, CIAO2A, RPL36, BRPF1, SAT2, GPR27, LAMTOR3, ELAVL1, ZNF426, TXN2, RPS23, NIP7, ATP6AP2, CA2, LRRC8B, TBX18, MAPKAPK5, TMEM237, HSD17B10, MYCBP2, ATP7B, TFAM, POM121, STARD7, BBX, RPS6KB1, SGO2, SHPRH, HCCS, TGFBRAP1, DDX19A, DOP1A, FBXO9, ZNF146, PRCP, GMCL1, BCL2L11, MRPS25, ANKRD26, HIRA, PPP1CC, SUPT16H, DSEL, DPYD, RBMS1, LRRC40, FLOT1, PPIP5K1, CFAP298, GRK2, TUBGCP3, MRPL42, PIK3R2, NACC1, APEX1, TEX261, DENND4A, FRA10AC1, SH3BGRL, YTHDF1, PHKA2, TBK1, CISD1, ZSCAN29, PRPS1, TANGO6, TSPYL1, NPM1, MRPL40, AK3, FURIN, ERAL1, EIF4EBP2, MAP1S, FITM2, WDR12, RBMS3, TMEM168, NDUFS7, ELOF1, GTF2E1, MRTO4, SRF, KIF27, BUB1B, CDC37L1, TMEM230, ATP6V0D1, RIN3, NUP42, VBP1, THADA, JMY, CPOX, TP53BP2, PRKAG2, ZNF91, KIF21A, CD2BP2, EXOSC2, ZZEF1, SLC41A1, HMGXB4, ALDH1B1, APIP, CENPE, SELENON, NIFK, POLE3, CCDC124, ENG, PAK1IP1, USP11, ATL2, MRPS7, HCFC2, TGIF2, FAM8A1, NCOR2, MCCC2, PAXBP1, EFNA5, RPL27A, DUSP23, VWA1, ZNF266, TMEM138, DIPK2A, RNF40, ATF5, ZNF286A, ZNF283, FBL, SPTSSA, ADO, GK5, RNPEPL1, TMEM41A, AIFM1, MRPS16, KIDINS220, KCNQ3, NONO, CLUH, RAF1, SMC6, SCP2, MME, EEA1, PNPO, FARSB, C2CD5, TASP1, PPP1R16A, MANEA, LAS1L, ALDH7A1, TMEM209, METTL2B, MFAP1, FAM217B, NDUFS2, RANBP6, ZNF703, SELENOI, CYB5D1, TTYH3, RBM34, NECAP1, THEM4, CCDC86, GBP1, LRFN4, EFR3A, RPL26, PDHX, TMEM109, RARS1, RBM42, UBE4B, ZNF622, LRP3, NIPSNAP3A, ERG28, POLR2K, SEPTIN8, ZNF638, GAREM1, SLC27A4, WDR74, NDFIP2, VPS33A, FAM162A, MED1, SLC36A1, WBP2, RPS9, MYO6, SHQ1, SESTD1, SZRD1, GSTO2, PBK, PDCD7, WDR7, COA6, JAK2, AASDHPPT, DYNLT1, SPRYD4, NSMAF, PHAX, CEP85L, NANP, TWNK, ASPM, COBLL1, GABPA, KCTD2, NCOA1, MPI, SNRNP40, ADM, MMUT, SFXN1, MRPS24, SSBP2, SH3GL1, GALNT11, EOGT, ZRANB2, ACTR6, FAM120A, ARID5B, MARCHF8, NCKAP5L, WDR75, MTHFD1, PLEKHJ1, ZNF33B, NACC2, IVD, MUC1, SSBP1, ATP6V0A1, ZNF3, SLC44A1, BRWD3, CNOT6L, ADGRL1, SNRPF, VPS72, ZNF322, GCC1, GBA2, APC, GTF2H2C, NBEA, HS6ST1, SUPT6H, GJA1, SPECC1L, CDKN1B, RNF10, SPPL3, EPM2AIP1, COPS5, MEX3D, NR2F2, ERVK3-1, XPNPEP3, ASCC2, SPTLC3, MIOS, RRM1, GPHN, MSH2, HELZ, MRPL44, FLRT2, NUP37, FBRSL1, SNRPD3, TP53RK, PHF6, HCFC1, RPP14, COX11, PTPRK, PRDM4, DDX6, PLEKHG2, MRRF, C1S, UBR7, SMPD1, CAMLG, USP47, PHF2, SDHAF2, COL8A1, COMMD9, TTC33, PLK1, SLCO1B3, ZNF84, COG7, ZNF780B, SEC11A, DHCR7, RINT1, SLC39A1, NSD1, RUVBL2, FUT4, EIF3K, ARHGEF11, BTBD3, PCNA, GRPEL2, LETM1, POLR1F, SIKE1, SSH2, TNRC18, RNF34, PCBP1, ZMYND8, GLIPR1, TUT1, DLC1, SMAD1, SCAF1, IMP4, UBA5, INTS14, UCHL3, WDR37, METAP2, RBM47, MED17, PXK
